Paper: PMC11320660
Source: Rummagene, which extracts columns of genes from supplementary tables. Genes are given as human symbols even where the study used another organism, and not in the table's order.

Column: jm4c00718_si_001.pdf-2-CK2A
Genes (26): PIM3 JAK2 EPHA5 IGF1R MAST3 EGFR FGFR2 PRKCA LYN LIMK1 NEK1 MAPK10 PLK1 DAPK2 MKNK2 MYLK3 RET CLK2 MAP3K1 PAK4 IRAK4 HIPK2 EPHB2 FLT3 MAP2K1 DCLK1

Column: jm4c00718_si_001.pdf-3-ROCK1
Genes (5): ULK1 NTRK1 TEC RPS6KA1 TGFBR2
